Paper: PMC11959268
Gene lists read by software from the paper's tables and supplementary files (Rummagene). Names were converted to human gene symbols, whatever the organism studied; row order is not kept.

Column: ccr-24-2909_supplementary_table_s5_suppts5.xlsx-Table_S5-Unnamed_9
Genes (6): KRAS, MED12, ATM, TP53, CDK6, NRAS

Column: ccr-24-2909_supplementary_table_s6_suppts6.xlsx-Table_S6-Unnamed_9
Genes (9): RB1, TP53, MSH6, POM121L12, ATM, BRCA1, ZNF536, EGFR, FGFR1
